Paper: PMC12142524
Gene lists read by software from the paper's tables and supplementary files (Rummagene). Names were converted to human gene symbols, whatever the organism studied; row order is not kept.

Column: mmc4.xlsx-All-Gene; mmc4.xlsx-13_030224-Gene; mmc4.xlsx-13_030224-Unnamed_24
Genes (8): H4C9, H3-3B, H4C6, H1-4, H4C5, H3-3A, H4C11, H4C3

Column: mmc4.xlsx-H4-Gene; mmc4.xlsx-H4-Unnamed_16; mmc4.xlsx-H4-Gene_1; mmc4.xlsx-Sheet12-Unnamed_8
Genes (5): H4C6, H4C9, H4C11, H4C3, H4C5

Column: mmc5.xlsx-H3-3B_Co-occurrence_ST_PeCAN-Gene
Genes (42): JMJD1C, KMT2D, EIF1AX, SEC31A, SETDB1, BCL11A, EZH1, ATRX, STAG1, HERC2, CBX6, MEN1, DNMT3A, ARID1A, MYCN, SMARCB1, SMARCA4, NSD1, FLI1, ALK, EWSR1, PTPRD, SHANK2, YY1, TET2, DICER1, PSIP1, SMARCA1, KDM4A, SMARCA2, SETD1B, WDR26, TP53, TERT, HDAC5, BRWD3, PHF8, ARID2, ERCC6L, SMARCC2, RB1, NIPBL

Column: mmc5.xlsx-H4C9_Co-occurrence_Heme_PeCAN-GENE
Genes (38): NHP2, DNMT3A, FLT3, TERT, NOTCH1, CTC1, FANCB, STN1, FANCD2, FANCF, FANCA, TET2, CDKN2B, SAMD9, PARN, RTEL1, NRAS, DKC1, WRAP53, RUNX1, TINF2, ARID1A, KMT2D, SAMD9L, EZH2, ETV6, TPP1, CDKN2A, FANCG, PAX5, BRCA2, KRAS, IKZF1, FANCI, NAF1, FANCC, FANCE, NOP10
